Paper: PMC6757432
Source: Rummagene, which extracts columns of genes from supplementary tables. Genes are given as human symbols even where the study used another organism, and not in the table's order.

Column: 13287_2019_Article_1411.nxml--Unnamed_0
Caption: et al. [9], dental follicle progenitor cells (DFPCs) (in 2005 by Morsczeck et al. [**1**)  Surface markers for dental tissue-derived mesenchymal stem cellsSTRO-1CD13CD29CD44CD73CD90CD105CD146CD166
Genes (7): ALCAM ANPEP CD44 ITGB1 MCAM NT5E THY1
